Paper: PMC9281170 (part 1 of 10)
Gene lists read by software from the paper's tables and supplementary files (Rummagene). Names were converted to human gene symbols, whatever the organism studied; row order is not kept.

Column: 12859_2022_4817_MOESM3_ESM.xlsx-Wilcox_B-Marker_detection_results_in_Human_Cell_Atlas_Human_-PBMC_lung_data_set_for_all_evaluated_methods; 12859_2022_4817_MOESM3_ESM.xlsx-T_B-Unnamed_0; 12859_2022_4817_MOESM3_ESM.xlsx-MAST_B-Unnamed_0; 12859_2022_4817_MOESM3_ESM.xlsx-LR_B-Unnamed_0; 12859_2022_4817_MOESM3_ESM.xlsx-ROC_B-Unnamed_0
Caption: of all true labels for each method and data set are shown in Fig. **3**  Additional file 3: Results of markers detection for HCA-Lung&PBMC dataset with sc2marker and other competing methods
Genes (665): TNFAIP3 MT-CO2 RGS2 RTN3 SLAMF7 RPL28 DERL3 SDF2L1 DUSP2 PRELID1 ARPC2 ID2 HSPA1A ALG5 SRSF3 LMAN2 RBM3 BRK1 TXNIP MCL1 EIF3H MACROH2A1 CYC1 CIB1 TMSB10 GUK1 AIF1 LEPROTL1 PRDX4 COX6B1 PGAM1 SON CNBP PPIA PNRC1 CFD RNF213 SYF2 TMEM243 PRCC C11orf24 MS4A1 NR3C1 POU2F2 OXA1L RBPJ ZFP36 SLC25A37 SERPINA1 FCER1G ATP5MK SEC14L1 CD3D TUBB RALGPS2 RNASET2 MLF2 ERLEC1 TPD52 HMGN2 TXN HLA-DPB1 SRA1 CD63 HLA-E MT-CO1 CDKN1A FOSB PIK3IP1 RPL18A ACAP1 DCTN3 RPN2 NOL7 MARCKSL1 TOR3A S100A9 SKP1 IGLL5 PSMB1 GABARAP EMC3 PTPRE PSMB6 DDX5 FYB1 HNRNPA2B1 HLA-DQB1 SSR3 ATP6V1G1 PLPP5 RNF130 CTSS LITAF PPP1R2 CD7 CAPZB HINT1 ITM2C CORO1A SYNGR2 RAB2A DNAJB1 TGFB1 ARL4C ZYX RBM6 DRAP1 RPL10 FAM177A1 SH3BGRL FUS SH3BGRL3 EZR TPT1 RWDD1 ITGB1 ARL6IP4 EIF1B S100A10 YWHAB ST6GAL1 CLEC2B RPS28 EAF2 H3-3A GMPPB SERBP1 RAC2 POLR1D BTF3 NFKBIA RPL35A ARPC3 LYZ RPS15A MYDGF CD2 TPM4 ERGIC3 SF3B5 LAPTM5 COX5B PTGES3 LCP1 ARF4 C19orf53 AXL MT-ND1 LSM7 EIF3M TPM3 SLC50A1 RPL5 REL CTSB COTL1 SCAND1 CD74 SLC25A5 LAMTOR4 RPL14 LY6E ELOC SEM1 CLDN11 TNFRSF1B COX7C NDUFB2 ARL6IP5 RACK1 TNFSF13B EIF3K EEF1A1 UBC PSMA7 S100A8 ZFAND5 PTMA HLA-DRA TERF2IP NANS HSH2D CIRBP ANXA1 TALDO1 H2AC6 COXFA4 RPL38 PRR13 ATP5F1E HNRNPH3 BCAP31 RPS13 SNRPC NSA2 TBCA SYVN1 RPL11 CD44 ARL1 CD38 FNDC3B SMARCB1 ANXA2 MT-ND2 ACTG1 EIF3G CD99 MGAT1 ATP6AP2 HSPA6 H2AZ1 LY96 ATP5F1D TMA7 COX7B SUMO2 XBP1 FCGRT PTP4A2 EIF3F PIK3R1 JCHAIN SNRPD3 CCDC85B RAB5IF CSTB SELENOK SRPRA VOPP1 FTH1 RPS3A HLA-DPA1 AHNAK SURF4 SF3B2 MYL12B SAT2 SPOCK2 BTG2 AMFR HCLS1 CHPF ARHGDIB CTSW IFITM3 FNDC3A C12orf57 CD3E ZFP36L1 UBE2D2 TAX1BP1 CD79A NDUFS5 G0S2 ATP5F1B SSR4 RPS14 SEC61G CRELD2 ASAH1 SNX9 EIF1 MAP3K8 RGS10 FCN1 CADM1 HAX1 CALM1 ZNF688 DNAJB9 VDAC2 UPP1 GABARAPL2 NPC2 GPSM3 TMBIM6 ELF1 PFN1 CD79B LDHA PSMB3 LMBRD1 TSPO SARAF ITGB2 TMEM219 TYROBP XRCC6 VAMP8 RILPL2 GYPC RPL31 HLA-B B4GALT1 PPM1K UQCRB NDUFA2 ATP6V0B CCL5 AKAP13 UBE2D3 ATP6V1F POLD4 RTRAF SPAG4 MT-CO3 STK17B HCST HLA-DMA ZFP36L2 LGALS3 SAT1 RNF7 RHOA GSTK1 CIAO2B DDX24 SRP14 SELENOM MBNL1 TENT5C TXNDC15 POMP RIOK3 DNAJB11 TOP1 SEC61A1 HSPA5 TCF4 HIGD2A GRB2 RAP1B VIM CALR RBM17 GMFG KLF3 CD83 TRIR ATP5MG SEC11A IER3 SEL1L3 RPS7 CST3 CD19 GABARAPL1 PARK7 MSN UQCR11 FTL NPM1 DNAJB6 PAIP2 SNRPD2 RPL36AL CDC37 MANF POU2AF1 OAZ1 PSMB8 RRBP1 GNLY JAK1 REX1BD POLR2L PLAAT4 LMAN1 UBE2B YWHAQ NOP10 ITSN2 CAST PPIB B2M LAMTOR1 TKT RPL30 MYH9 VPS28 FOXP1 ELOB ARF5 GRINA CD48 EMD SF3B1 COX8A CHCHD10 DDX21 SLC2A3 PTPRC USP15 TSC22D3 SERF2 DDX3X TOMM20 RPS26 MEI1 TOMM22 ACTB CD37 SEC61B GPX4 ATP5PB PSME1 ATP5MC3 SEL1L HNRNPU FKBP11 PPP1CA SEC11C NDFIP1 RPL41 RPS11 SPATS2 PDIA6 TUBA4A SPCS3 CD27 TLE5 APLP2 ID3 HNRNPM HLA-A SDC1 HLA-DQA1 KDELR2 RHOG SLC25A3 COX6C PFDN5 DEK PGK1 PLAUR TCF25 YBX1 HMGB1 STAT3 FXYD5 CFLAR HIF1A PPIF PTP4A3 STK4 CSNK1A1 S100A11 IL32 ANXA5 AKR1A1 ERGIC2 HMGN1 PABPC1 ELL2 PLCG2 RASSF5 ANAPC11 PCBP2 NKG7 SRSF5 UBA52 EIF4H H2AZ2 FLNA TNFRSF17 CALM3 TPI1 CCPG1 TRABD C9orf78 NDUFA6 DAZAP2 TMEM208 BCL2A1 FCRL5 SERPINB1 DDIT4 ARID5B RNF145 CAP1 LSP1 HNRNPC EIF3E PDIA4 ARHGDIA CNN2 BBLN GNB2 TMEM59 UBE2J1 NACA PAXX SEPTIN9 HSPA8 PSAP GNG5 RPS3 PSMD7 CORO1B S100A6 NDUFB7 NUCB2 SEC13 ATF5 ANP32B S100A4 APRT MT-ND4 VASP CHCHD2 UQCRFS1 IFITM1 LAX1 ATP5ME ATP5F1C DAD1 VAPA ARRB2 SP140 RALY TMED9 IFITM2 RPL24 HERPUD1 RPL7 SELENOS MDH2 SAP18 IRF1 UQCRC1 RPS12 ATP6V0C PRPF40A MYL12A ATP5MJ GSTP1 JSRP1 UBE2L6 RNH1 ZBTB38 BHLHE40 CHID1 HNRNPDL NCF1 SOD1 SPCS2 SRPRB KRTCAP2 SRGN ATP5PD MYL6 RAC1 RBM8A HNRNPA3 RASSF6 RPL6 NINJ1 ENO1 EIF3L ITM2B HSP90B1 LST1 PPA1 FOS TOMM7 ALOX5AP FKBP1A TMEM258 FKBP2 CCNI HDLBP GAPDH SRSF7 CYBA RPS24 RPL34 WDR83OS SLC25A6 SRRM1 HLA-DRB5 PET100 SIL1 HM13 CTSH JUNB TAGAP ALDOA CFL1 EMP3 NDUFB9 LGALS1 ARF1 SIVA1 SEPTIN7 PKM LCP2 RGCC ATP5MC2 MTCH1 PIM2 SLC7A5 ZC3H15 ANXA11 TYMP EID1 MT-ATP8 MRPL41 ST6GALNAC4 CDKN1B CNPY3 PRDX1 GRN PLP2 UBE2L3 TMEM50A DHRS7 BTG1 RPN1 LDHB HNRNPK BZW1 RPS5 HLA-DRB1 H3-3B VSIR UQCR10 ST13 NAP1L1 ISG20 IRF4 EIF4G2 MEF2C MZB1 FKBP8 TSPAN3 COMMD6 COX4I1 PPP1R18 ARPC5 MT-CYB DUSP1 HLA-F SPI1 RBM39 RPS19BP1 TSPAN13 VCAN PRDX6 PPDPF ICAM2 CYCS HNRNPF MT2A TMED10 SPCS1 HNRNPA0 TMSB4X CDC42 NR4A2 TIMP1 ARSA CLIC1 HSPA9

Column: 12859_2022_4817_MOESM3_ESM.xlsx-Wilcox_cd8t-Unnamed_0; 12859_2022_4817_MOESM3_ESM.xlsx-T_cd8t-Unnamed_0; 12859_2022_4817_MOESM3_ESM.xlsx-MAST_cd8t-Unnamed_0; 12859_2022_4817_MOESM3_ESM.xlsx-LR_cd8t-Unnamed_0; 12859_2022_4817_MOESM3_ESM.xlsx-ROC_cd8t-Unnamed_0
Caption: of all true labels for each method and data set are shown in Fig. **3**  Additional file 3: Results of markers detection for HCA-Lung&PBMC dataset with sc2marker and other competing methods
Genes (394): CCL5 LST1 STK17A C9orf78 LDHA CD83 ATP6V0B TMEM219 RPL29 LAPTM5 RPS23 VIM LCP1 DUSP2 NUCLEOLIN LAPTM4A PSAP ATP6V0C PSMB9 FNBP1 SF3B2 CSF3R PLAUR TNRC6B MT-ATP8 ERP29 EEF2 SRSF11 SLC25A5 SQSTM1 GPSM3 PGK1 TAGLN2 CD53 EVL ATP5MC2 HIF1A SAT1 HOPX TGFB1 RNF213 H4C3 RNASET2 RPL19 GZMH CCL4 DDIT4 ALKBH7 RPL12 GAPDH ENO1 S100A4 MYH9 UBB RPS8 SON HLA-DMA RBM25 ATF4 RPS2 SRRM1 TSPO NINJ1 GSTO1 S100A6 HSPB1 GDI2 LAMTOR4 IFITM3 RPS13 RPL22 HERPUD1 S100A11 RPS11 HSPA1B AIF1 ACAP1 DNAJB6 MT-CO2 RPL7 TSC22D3 IFITM2 CD7 HLA-E PPP1R18 PLP2 HLA-DPB1 TAPBP HLA-DPA1 TNFAIP3 KDELR1 GPR183 HNRNPA3 CHCHD10 HSP90AA1 PTPRC CST3 CTSS LAMTOR1 CXCL8 TMEM50A HCST SPOCK2 ZYX UPP1 RNF130 XBP1 ARID4B CSTB RILPL2 RBPJ SNX3 G0S2 STK4 KLF6 SRSF10 ARRB2 MSN SYNE2 S100A9 DNAJB1 RWDD1 RPL32 BSG NR4A2 GNG5 LYZ SERP1 ARHGDIB TNFSF13B RPL39 SERPINA1 COTL1 RBM8A PTP4A2 TIMP1 TXNIP HSPE1 CORO1A CD69 TNFRSF1B RASSF5 SERPINB1 PPIF RPL9 RAN TMSB4X HLA-DRB5 ITGAE SNU13 UBL5 RPL35A EIF3K FXYD5 ARPC5L CD37 RPL34 MT-CO1 RNF125 CLIC1 APOBEC3G HNRNPH3 PTPN7 CLEC2B FOS CD14 NKG7 RPLP0 DHRS7 SYNGR2 CLEC7A GABARAPL1 RPS26 RPS9 BID SERBP1 MARCKSL1 CD2 RPL5 TYROBP TALDO1 SSR4 CDKN1A EEF1B2 MT-ND3 CNPY3 H2AZ1 TUBB FTH1 SKP1 HSPA8 SLC7A5 KLRB1 CD3D GRN CST7 COX4I1 LGALS3 HNRNPA2B1 MT2A TMEM59 HSPA1A PABPC1 LTB YWHAZ HLA-DRB1 MAP3K8 VCP ACTR3 NACA DBI LGALS1 BZW1 PPA1 VASP CXCR3 PTPRE SRGN IDS GZMM UBC IER3 CD99 HLA-A TMSB10 SMDT1 RIOK3 CD8B RPL18A JAK1 EIF3L RPS19 CCNI ST13 RHOG DDX5 HLA-DRA OAZ1 RAC2 ALDOA PKM MYL12A FCGRT RPL11 B2M GNB2 TRMT112 HLA-F CFD RPS3A RPLP1 IL32 SF3B1 SH3BGRL NAMPT MT-ND5 ANXA11 RPL4 CLDN11 NPC2 PARP8 POLR1D CD52 CTSB ATP6V1F HLA-C SRSF5 HSPA5 LCK CARD19 AKAP13 RAP1B TKT FLNA CIB1 REEP5 GZMA FAU ZFP36L1 ARGLU1 LEPROTL1 MACROH2A1 SEPTIN7 LDHB MYL12B BCL2A1 GABARAP GRINA TMEM123 JUN ANP32B PFDN5 SRSF3 HNRNPU CTSW EIF3E AMFR CALR COX6C ARL6IP5 LCP2 HMGB1 ARPC3 HLA-B SLC25A6 TECR SPI1 KMT2E ASAH1 CD8A STK17B PIK3R1 JTB PDIA3 S100A10 GZMB CTSH AP2S1 PNISR RAC1 RPL8 TYMP RPS5 EIF3H UBA52 VCAN EMP3 GNLY MCL1 DDX24 HLA-DQB1 MT-ND6 NDUFB7 RPL36 CYTIP STRAP SSR3 MT-ND4L DDX6 CD74 H3-3A S100A8 GRB2 PLAAT4 GPX4 LITAF EMD FOSB IRF1 IFNGR2 CD3E CD247 RHOB PRELID1 CD3G PSMA7 KLF3 CYBA MT-ATP6 CRTAP NCF1 APLP2 RACK1 RBM39 FTL LRRFIP1 NDUFB9 CALM1 ALOX5AP TPT1 PNPLA2 FCN1 ZNF331 IFITM1 PAXX MT-CYB EID1 SLC25A37 RALY PSMB8 GSTP1 ID2 SOD1 TAX1BP1 SRSF7 JUNB PRRC2C TUBA4A PPP1R2 FCER1G SMG1 LY6E EIF4A2 VSIR

Column: 12859_2022_4817_MOESM3_ESM.xlsx-Wilcox_macro-Unnamed_0; 12859_2022_4817_MOESM3_ESM.xlsx-T_macro-Unnamed_0; 12859_2022_4817_MOESM3_ESM.xlsx-MAST_macro-Unnamed_0; 12859_2022_4817_MOESM3_ESM.xlsx-LR_macro-Unnamed_0; 12859_2022_4817_MOESM3_ESM.xlsx-ROC_macro-Unnamed_0
Caption: of all true labels for each method and data set are shown in Fig. **3**  Additional file 3: Results of markers detection for HCA-Lung&PBMC dataset with sc2marker and other competing methods
Genes (1454): TNFRSF14 ZFP36 NDUFS6 CD3D DYNLT1 GAPDH SLC31A2 ATP6V1F FAU CITED2 EIF4H CCND2 RWDD1 MTLN ASGR1 TNFRSF1B PGK1 MAFB LEPROT SDHC C1orf122 MMP24OS MS4A6A DNAJB1 GADD45G HSP90AB1 GM2A ITGAX IFITM3 SDC3 CASP4 RPS29 TPI1 PTGES2 TFPT ATP1B3 SRSF5 SEC61B HSBP1 PAK1 SDHB RPL23A CHMP2A NFKBIZ PDLIM7 ALDH2 PLEC CNDP2 PNPLA2 STOM GHITM PSMD3 CD9 DRAP1 TIMP1 CTSS IL18BP BTF3 HMGN3 ASAP1 CD86 TRABD TMEM123 RPL13 CYRIB RPL29 SEC62 DPYD NINJ1 ACTN1 C12orf57 SF3B1 RNASEH2C SRGN TRAM1 PILRA SIL1 ACAA1 NOP10 PLSCR1 RNASET2 TWF2 KLF2 SLIRP PTMS GGCT ANXA4 CEBPB HCLS1 HSPB1 COX8A JAK2 PLK3 SPP1 RPL3 ATF5 FXYD5 RAB7A ITPR2 SFT2D1 MAP3K8 EIF3F CHCHD1 EDF1 DNPH1 TYMP FCGR3A PFDN5 MT1G PRPF38B DAD1 CAMK2D PECAM1 SPOCK2 DSTN RPL5 CTSC ATP6V0D1 RAB2A LAMP2 TLN1 CD37 GALM TIMM13 RPS4X SRI COX16 CDKN1B MANBA FBXW5 CSF3R DNAJA1 USO1 PTPN2 UBE2L6 LYSMD2 SERPINB6 RPL23 GPX4 OLR1 TMED3 SSR2 PRELID1 CDC42SE1 P2RX7 UBE2D1 TMEM109 ISG15 COMMD4 IER3 ATP5F1B MTDH RPS8 NMI LRMDA PSMC4 ENY2 GSTP1 VAC14 APRT CAT HMGB2 SNX6 DHRS7 ATP5F1C NDUFS7 TRAPPC3 CD74 GNG5 EMD MAX CTSA CCL4 DRAM1 C1QB GCH1 SLC7A7 EZR C14orf119 MCTP1 SMCHD1 RALA TGFBR2 GLUL MYDGF CEP170 RPL4 CSNK1D LRRK2 METTL9 GBP2 EIF1B RPS27L DAB2 CD82 MT-ATP6 ELF1 RER1 BTF3L4 SELENOH DAPP1 CTNNA1 PRDX2 PPCS UPP1 NDUFA12 IER5 TPM4 NEDD8 RPL27 CFL1 MT-ND4 RBM25 WAS ARL4C CD14 MRPL28 GPR84 RSF1 SERPINB9 HCK CLEC4A UBE2D2 SLC25A5 NDUFA1 TAGLN2 DOK2 MRPS33 CALHM6 RPL26 DSE FUCA2 EIF4EBP1 COA4 MARCKS EIF4A3 TERF2IP STAT1 KCTD12 S100A6 BLVRA ZFAND2A EAPP CLEC11A AOAH CORO1A PTPRE DESI1 SLC43A2 NR1H3 POLR2L IFI6 GABARAPL2 NECTIN2 PDHA1 PPIA RPL22 RPS13 NDUFA3 MPHOSPH8 IER2 TCIRG1 DBNL CTSH AURKAIP1 HLA-E IL2RG PBRM1 RASSF4 JOSD2 SGK1 RPL13A SLC16A3 SAMHD1 PPDPF GNPDA1 RNPS1 CCDC85B CDKN1A WASF2 MPP1 CD38 LGALS3 DPYSL2 DDX24 LRRFIP1 RAB11A TIPE2 EEF1D EIF3G MRPL20 NEK6 RPS25 SERPINB1 NDFIP1 UBE2J1 FCHSD2 BAG3 TMEM147 SRSF11 SNRPD1 RPL35A RGS10 NADK A2M SYNGR2 EIF2S2 CCL5 MT2A EIF3L FCGRT CANX LACTB STX4 TMEM176B SERPINA1 FBXO6 TNF SLC38A2 ACP5 CALM2 MRPL14 FLII SDF2L1 SNRPE RPL18 GDI2 VSIG4 COMT INSIG1 BANF1 RDX ENO1 LDHB PSMB3 TMSB4X SOD1 CSNK1A1 EMILIN2 PPP1R2 CD7 METTL26 TSPO BAZ1A ARF5 NDUFS2 RPLP1 CTSZ C1QC SLAMF8 NUB1 P2RX4 ID2 NAPA RPS12 SERPINF1 HDAC2 CCND1 SPINT2 PSMB8 NCOA4 LMAN2 UBA52 RPL18A LMNB1 LGALS1 ALAS1 COTL1 IL17RA TFEC NHP2 YWHAE TAP1 NSA2 SOD2 ARGLU1 MICOS13 CCNL1 MOB1A ATOX1 PDXK RPL12 SIRPA BAX CKS2 TAF7 POLR1D TMEM14C MRPL52 OSCAR NDUFB5 ARID4B CAP1 NFKBID PACSIN2 ATP5F1E TRAF1 BTBD9 RPS15 GRAMD1A CALR BHLHE41 NDUFB1 PSME1 RHOG CENPX IL13RA1 ERP44 BBLN EIF3J MRPL51 CCDC12 YWHAG CHCHD10 ATP6V1B2 AHSA1 RPS19 XAF1 EIF4G1 CD52 MIEN1 TMEM256 WSB1 RAN SNX10 PPP1CC ME2 SNRPD2 CLTA TKT AMFR ARL6IP5 RPL28 NAA38 RAB32 RPS21 RNF213 YBX1 RPL27A RPL35 CASP1 CDC50A EIF1 FNDC3B NAGK CYFIP1 CCT5 NAIP DDIT4 SIGLEC10 HVCN1 PEA15 JMJD1C RGCC SEM1 PCBP2 ATP5MF GPNMB KDELR1 RSRC2 MNDA PLXND1 MRPS12 CXCL8 MT-CO1 S100A10 RPS14 RIOK3 C1orf54 PRCP LIMD2 RPL11 TTC1 LAMP3 UQCR11 LAMTOR4 NUCB1 CNBP TXNIP TLR2 VAMP5 HEXB LUC7L2 MTHFD2 NFKBIE OSTM1 RAC1 GIMAP4 SPI1 STK4 CNN2 HNMT CALM1 PRRC2C ARPC5 IL18 TMBIM6 MIF PAK2 UQCRC1 TMOD3 PARK7 CCL3 DARS1 COMMD6 NDUFAF3 TGFBI PCBD1 PIK3R1 CD84 POLE4 PSMB4 FTL DYNLL1 CHMP5 NPM1 RENBP SLC25A11 MDH1 RPL15 C1QA NRP1 FSCN1 STK17B SSB IDS PFKL HERPUD1 MMP14 SERF2 GTF3C6 RPL10 CTSB SNRPG SCIMP COXFA4L3 TTC3 HSPH1 GLRX GPI ADA2 NABP1 HLA-DRB1 SUMO2 ATP6V0E1 AFF4 MRC1 PPA1 MACROH2A1 USP15 YPEL5 PDCD5 MEA1 FGD2 DNAJC15 OSGEP GLRX3 MID1IP1 RILPL2 RPL7 CLK1 OSTF1 ARF6 HSPA4 LSM4 RPS27 FCER1G CD53 NACA VASP MLEC NDUFAB1 CD151 ARPC4 CYB5A HNRNPH3 CHCHD5 RPS27A RNASEK FYB1 G3BP1 STAT2 FKBP1A ATP5PF LAMTOR2 BCL2A1 ANTKMT CYBB SDCBP MVP DOK3 TFRC STAU1 MAN2B1 PLA2G7 CSRP1 CORO1C MPV17 PGLS DNASE2 SURF4 DUSP1 MRPS5 EEF2 MRPL27 LILRA2 NDUFB3 DAZAP2 YWHAH LAT2 RBM17 RPS9 PNRC2 IRF2 CLTC MYL6 TMSB10 MRPS7 AP2M1 LGALS2 SKAP2 TBCA NRBP1 EIF4B RBMS1 S100A8 HSPA6 MBP PIK3IP1 FYRD1 GABARAPL1 DYNLRB1 H3-3B GNB1 UBL5 GBP4 NUTF2 TSPAN4 POLR2G STMP1 PLXDC2 ECHDC1 PDIA6 KHDRBS1 RGS2 GBP1 RPS28 CUL1 NRDC MTCH2 COA6 AHNAK PPIB RNF181 HLA-DPB1 RPL10A TUBA1A HSPD1 GPR108 GNLY BRK1 ENSA HSPE1 CAPZB LPXN BTG1 PRKAR1A TMEM205 RBM39 ZNF706 CSF2RB PSME2 APP NAGA VMA21 AAMP ANAPC11 HK3 PFN1 SEC61G AIF1 AKAP9 SSR4 NOP53 YWHAZ TXNDC17 DNAJC8 MAF1 MRPL34 UBA1 DEK PIK3AP1 UBB ALOX5 RBM3 MAPK1IP1L HDLBP YIF1A PSMB2 NFE2L2 CYTIP SYK EVL GMFG RAB5IF CD300A TNRC6B UBE2E2 TIMM10 SELENOK CREG1 GSN MFSD1 PRDX5 PSMA5 SSBP1 CSTB PGD CSF2RA PHB1 SAT1 FOXN2 PSMD8 NICOL1 CARD16 GALK1 CLIC1 TBXAS1 ITPA ATP6AP1 NECAP2 NCKAP1L ARPC5L DNAJC7 DNAJB6 IGFLR1 CHCHD7 DNAJB4 CFD RPL41 RPS20 NDUFS8 RNASE1 CXCL9 GYPC PRKCD ANAPC16 ADI1 ITGB1 ETV6 TRIR CIAO2A NUDC COX6B1 IGSF6 SEMA4A RPN1 SERINC1 ERH NDUFV3 RPL14 HNRNPAB SRRM2 CCNI FUOM KYNU FCN1 FKBP5 PTP4A2 GNS FKBP15 TUBA4A LRP1 ARRB2 CD300C RPS2 SKIC8 RPL34 ZNHIT1 PLIN3 CHORDC1 MAP1LC3B EIF3M TCP1 ITGB2 MT1X DOCK4 ATP5MC3 PTTG1IP LILRB4 SERPING1 SARAF COX5A IL1B SYF2 TGM2 RACK1 ADM RPLP0 HLA-DQA1 HLA-DQA2 HSD17B4 RNH1 HNRNPM SLCO2B1 MPEG1 ICAM1 PSMB9 SEC11C ARF3 CIMAP1B COX6C MGST3 UQCRQ TNFSF10 CD99 VIM CLEC10A CISH WDR1 G0S2 SCPEP1 ARHGAP31 S100A11 NFKBIA SMIM30 TOMM7 HNRNPDL GRINA CDC40 IFI16 MEF2A BNIP2 HLA-DPA1 MYOF AP2S1 UGP2 H1-4 PAIP2 CXCL16 DDX6 VMP1 LY96 P4HB CAPG COX7B SCAMP2 SNX1 SRSF10 HCFC1R1 EIF3H FCGR1A HAPLN3 EIF6 FCGR2B DUSP23 SLC20A1 SEPTIN7 MMP9 LTA4H HLA-DQB2 CTSL ANXA1 GAA APOC1 IRF7 RPL21 GADD45B MRPL57 FGR ITM2B ESD ITGAV KRAS CD58 TUBB NR3C1 YTHDC1 FABP5 COX7A2 ST8SIA4 GRN MAT2A ITGAM TECR SPG21 ILF2 OSBPL8 GLA CXCR4 PRDX1 CCT6A CPVL CXCL10 RPL24 SLC7A5 CHD9 ABHD12 DECR1 PSMA7 HLA-DMA KLF4 PLEK ACTR2 TIMM8B RPL39 CD4 DCTN3 CALM3 MANF TPT1 ACTG1 EMC3 AKAP13 PLBD1 POMP ECHS1 PSMB6 PHPT1 RPSA RRBP1 CEBPD RPL37A YY1 NCF4 HSPA1A PTPN6 EFHD2 MGAT4A RPS16 TENT5A PRNP MT1E ELOVL1 ZFP36L2 NCF1 PSMA6 IL32 FBXO7 RPS11 TRAFD1 GABARAP RBM47 LIMS1 CYB5R3 FCGR2A SLC25A37 RPL32 SLAMF7 CD48 ENG YIF1B VPS35 CAPZA2 TAPBP UQCC5 GNG10 ATP5ME RASSF5 CLIC4 IDH3G RNF145 CYBA CYC1 MT1F TM2D2 PEPD RNF144B HSPA8 RAB5C ORMDL2 RRP7A PAXX STIP1 CTSD SSR1 BCKDK RPS3A NAPSA DUSP2 UQCC2 ATP5MC1 IL1RN JUN DUSP6 ANPEP NDUFA2 SHTN1 H2AC6 KRT10 NDUFC1 TAF1D SMC1A RNF130 COPZ1 CD81 QSOX1 SAMSN1 ACTB BTG2 LILRB3 RNPEP AP1B1 PARVB REL ZDHHC12 RNASE6 VOPP1 SOCS3 GSAP PTAFR LGALS3BP SFPQ TUBA1B LEPROTL1 ARL8B SEPTIN6 RAB34 SNRPD3 VPS29 STAT6 HLA-A BCAP31 NANS CACYBP ERAP2 GNPTAB LSM10 PLEKHB2 EIF4E2 PRP4K BRI3 TXN CELF2 JUNB EEF1A1 CD40 LTB PNRC1 SLC39A8 SELENOW NDUFS3 CPPED1 PARP14 TMEM208 APOL3 GLIPR2 GCA TMCO1 APOE HLA-DRB5 CTNNB1 FN1 RSL24D1 RSL1D1 CXCL11 EPSTI1 PDIA4 PIM3 TMEM179B DCXR DBI MRPL11 ABI3 RPL31 DDX5 RAB10 MX1 SOX4 LDHA CHD1 RPL8 TYROBP PRR13 NRP2 TREM2 CISD2 ANXA2 RAB24 RBX1 PLP2 YWHAQ SCYL3 C1orf162 RPS5 JTB TMED9 GET3 TAX1BP1 KMT2E ERCC1 TNFAIP3 PSMC5 SAMD9L TRAPPC1 IGBP1 COMMD1 AP3D1 ATP6V1A RPLP2 COPE LGALS9 ACP2 MRPL24 RPL36 PLCG2 SCP2 MBNL1 CD63 SQSTM1 SNX3 SMCO4 ACAP2 XBP1 ATP5PD ARLN R3HDM4 ZFAND5 RPS18 PRPF6 APEX1 PABPC1 RPS3 S100A9 RPL36AL TSC22D3 PLD3 CUTA TMEM258 LAIR1 GNA15 PHLDA2 P2RY6 CD3E UBE2B MT-ND1 HAVCR2 RGS19 ACO2 CSF1R SNX17 RPL30 PPT1 TNFAIP8 GRHPR GK EIF2S3 STX7 UQCRB NUBP2 LYPLA2 GNAI2 COX6A1 DHRS4 GSTO1 AP1S2 SCARB2 GNPTG RAB13 HLA-DOA TPP1 PSMA4 SURF1 CYSTM1 SH3BGRL3 GTF3A MYD88 HSPA1B CARD19 EIF3E LTBR HLA-DRA PNISR BST2 LRPAP1 MEF2C LSM6 CCL2 ARID5A NQO2 ATP6V1E1 COX17 OS9 VAMP8 IRF8 HSPA9 CAPNS1 WTAP C1QBP FNBP4 SAP18 IFITM1 BLVRB CD68 RPL38 VDAC1 P2RY13 CLNS1A LPCAT2 MORF4L1 NDUFB2 PSMD1 SOCS1 SIVA1 MGST2 MTCH1 COA3 M6PR ACTR3 CD69 SF1 CREBL2 NDUFA6 AK2 KCNN4 RTN3 LILRB1 SPPL2A HM13 ATF3 HMGB1 C9orf78 HNRNPL HIF1A RNF13 TMA7 SNX8 POLR2E COX14 HLA-DQB1 AKR1A1 COX5B RHBDF2 BZW1 LAP3 NIBAN1 PYCARD MRPL40 ILK FLOT1 LST1 MRPL55 RPS7 MRPS16 AKR1B1 HLA-F C3AR1 HINT1 TOR2A SNAPIN PSMA3 LILRB2 TMEM165 ARPC2 PDE4DIP HPRT1 IL7R GBP5 PSMB5 TRADD ARHGEF10L RPL6 CIAO2B CIITA HLA-C PLEKHO1 ARPC3 CISD3 PGAM1 KLF6 SLC2A6 PRDX3 RPL7A RTN4 PAFAH1B1 IFI27L2 MAGOH HSP90AA1 LCP1 FAM177A1 RAD21 CHST11 UCP2 ATP5MK LY86 SUCLG1 ALCAM ANP32B SSR3 SDCCAG8 TLE5 ROMO1 NCF2 LAMTOR1 EFTUD2 EEF1B2 ZNF688 PLAAT4 IL4I1 MS4A7 RPL9 PAPSS1 FPR1 ARHGAP18 FBP1 ATG3 ZEB2 UQCR10 JPT1 LITAF HSP90B1 NDUFB4 MXD1 ZC3H15 HRH2 PDE4B FKBP2 UBE2D3 BCLAF1 NBDY SKIL UBE2I FPR3 PSTPIP2 ANXA5 GTF2H5 MRPL21 CBR1 FKBP4 PSMB10 ICAM3 FERMT3 CCT3 CLEC5A TPMT HMOX1 CYCS H4C3 PARVG IFITM2 JAK1 STK17A BIRC3 CYBC1 NARS1 CST3 CDK2AP2 OAZ1 AUP1 HNRNPA2B1 HNRNPUL1 IRF1 CFLAR NDUFB7 WARS1 CCDC88A RPS23 RPS6 ERGIC3 RAC2 SLC25A39 RPS15A RPL17 PSAP THOC7 LAGE3 NPC2 TMEM51 HPS5 PKM TMEM176A GSDMD RSU1 FGL2 MRPL18 TNFSF13B MRPS6 TXN2 RAB31 LHFPL2 RHOA RTL8C RNF5 CSDE1 DNMT1 MARCHF1 VAPA NDUFB6 EIF3D ADAP2 LSP1 KPNB1 IDO1 COPS9 HNRNPA0 CLEC4E CIRBP BSG RPL19 SASH3 TOMM20 MESD AGTRAP CD44 RPL37 TNFAIP2 MARCKSL1 UBXN1 TNFSF13 SRRM1 MARCO RHOB GPSM3 ACOT13 CD163 TALDO1 NCOR1 HLA-DMB IFI35 PDIA3 DMXL2 ATP6V0B CLEC2B LSM3 ATP6V0C ANKRD12 WIPF1 SON SNAP23 LRRC25 MRPS34 SLC1A3 SLC25A6 SLC8A1 NKG7 SRPRA MPDU1 RPS24 REX1BD ARL6IP4 MSRB1 SEPTIN9 NUDT16 PPP1R15A ANKRD22 SLC39A1 TNS3 CTNND1 VPS13C DNTTIP1 POLD4 TMED4 SLC15A3 NAAA

Column: 12859_2022_4817_MOESM3_ESM.xlsx-Wilcox_mDC-Unnamed_0; 12859_2022_4817_MOESM3_ESM.xlsx-T_mDC-Unnamed_0; 12859_2022_4817_MOESM3_ESM.xlsx-MAST_mDC-Unnamed_0; 12859_2022_4817_MOESM3_ESM.xlsx-LR_mDC-Unnamed_0; 12859_2022_4817_MOESM3_ESM.xlsx-ROC_mDC-Unnamed_0
Caption: of all true labels for each method and data set are shown in Fig. **3**  Additional file 3: Results of markers detection for HCA-Lung&PBMC dataset with sc2marker and other competing methods
Genes (836): FGL2 ARGLU1 GYPC ETV6 CLDN11 IRF1 NOL7 SSR2 APEX1 MAP2K1 GEM THBD HLA-B ATG3 PTGES3 HLA-DRA RPS11 EIF6 HMGN1 CSTA DUSP2 GHITM AKAP13 AREG TMEM219 ALCAM HNRNPA3 FCN1 FKBP2 CDKN1A MED10 PTPN6 ALOX5 BRWD1 MT2A AP1B1 SYNGR2 CIRBP CSF1R PSMD8 SON NFKBIZ ITGB1 ZNF688 SPCS1 PNISR PFDN2 TPM3 MAN2B1 MICAL1 TES RSL1D1 HLA-A NQO2 ITGAV LGMN ALKBH7 CHMP4B VDAC1 FNBP1 TACC1 FTL UQCRC1 GSTP1 TRA2A GCA PLD4 RNF11 SNX3 SLC2A3 RAB31 FCER1A FOXP1 KCNK6 HNRNPUL1 CYC1 DENND1B CREM HLA-DQB1 REEP4 CYB5R3 VAMP8 IRF2BP2 BST2 PLSCR1 HCST H3-3A FUCA2 ARL4A PLP2 PABPC1 SNX5 SEC62 KHDRBS1 S100B PRDX1 ITGB7 WDFY2 NRBF2 TAF1D CHMP2B ELF1 CYP2S1 CD3D RTN4 PTDSS1 ARHGAP9 IFNGR1 NR3C1 MACROH2A1 RAC1 HSPB1 CAPN2 SYK CMTM6 TMA7 CNDP2 COXFA4L3 SUPT5H RPL4 ATP6AP1 YTHDC1 PTRHD1 PRPF38B PHB2 NCBP3 CCDC47 HLA-DRB1 HADHB HNRNPK TNFRSF12A ECHS1 SSR1 STXBP2 RNF168 AMFR TMED3 SRP9 MT-ND1 RSU1 TIPARP MBP NCF1 YBX1 HLA-DPA1 GNAI2 XBP1 SPOCK2 COTL1 LCP1 LSM8 SMCO4 GNG2 DAD1 GLIPR1 SERPINA1 PLAAT4 NUTF2 SPI1 CRTAP PEPD HLA-DOA CD99 ISCU CANX S100A9 BSG IDI1 SLC25A3 POLR2E GIT2 TERF2IP CHP1 MXD1 DNAJB1 EIF4H TCEA1 HLA-DQA1 SYAP1 TMEM9B FNBP4 TNFSF13B YPEL5 MRPS15 PPP1R16A FCGRT IRF4 GRN RPL23 RAP2B RGS10 HSPA1A FBXO6 SIGIRR ZYX ATP5F1C RBM8A DUSP4 RPS2 U2SURP GMFG UBE2B YIF1B FUS TUFM SSH2 FAM162A CCNH RPL15 CIITA ADAP2 TOMM7 RBPJ ADAM8 DAAM1 JUN ERCC1 RPS12 TIMP1 BCAS2 RUNX3 SKIL GNG5 KRAS ARID5A ALOX5AP RPS27A SIVA1 TUBB MAP3K8 CYBA NAPRT NAGA ATP6V1G1 ARHGEF1 NDUFS5 HSPA1B ARF5 ACAP1 TGFBI HLA-F CSRNP1 LMNA HSPE1 CTNNB1 SLC25A6 TMEM256 SNU13 EIF1B IL1B WIPF1 CALHM6 MTDH CCL5 STK4 ANKRD12 RPL36AL TNFRSF1B SPAG9 CD1E PGK1 YWHAE VASP ANXA2 FTH1 STAT3 EIF3F PLBD1 ZFP36L2 CLEC10A PEA15 CEBPD MALT1 PCBP2 HAVCR2 CD3E AP2M1 TPP1 RAPGEF1 BTG1 TNFRSF1A RNF149 CYBB LY6E UBE2E2 MARCKSL1 MEF2A HSP90AB1 SF1 RNASE6 TPI1 PNRC1 ATP5F1D SF3B1 LY86 GTF3A LCP2 MT-ND2 FCGBP CHCHD10 JUNB HCK CHLSN VEGFA CST3 PDGFA PRELID1 CST7 HNRNPH3 YWHAB HSP90AA1 RIPK2 M6PR CDC37 NUDT1 CD1C CUTA RBM47 C1QBP PPA1 VCAN OSTC ACAA1 HERPUD1 TXNIP DDX46 MT-CYB ARPC5 RNH1 TRIB1 SQSTM1 DDX6 C9orf78 SCYL3 CAPG OST4 STX11 ITGB2 TUBA4A NSD3 PTP4A2 THRAP3 CCND2 PPT1 PCBP1 NKTR SERPINF1 HBEGF CHMP1B MRPL55 ALDH2 TMED4 TOB1 KRT10 NLRP3 C1QC GNA13 TUBA1B NME2 COX8A RHBDD2 GPAT3 CKLF PTPRC NUCB1 RALA DDX5 CALM1 LGALS1 JUND FKBP1A COMMD9 ARF6 RILPL2 PTPN7 TM9SF2 B2M ZFP36L1 SSR4 SH2B3 LRPAP1 CD33 PKM SAT1 PIM3 ELOVL1 TMEM50A LAMTOR1 RAB32 CYTIP REL TRMT112 UFC1 ENO1 NOP53 CD86 PHACTR1 EEF2 LTBR OAZ1 GLUL RPL8 SUPT4H1 HLA-DQB2 RASSF4 ATP5IF1 CLTB MSRA TMEM176A GPI SERPINB6 TNFSF13 HLA-DQA2 ACADVL PTMS RAP1A LST1 PRCP PPM1N CASP1 HP1BP3 SEMA4A OGFRL1 RPS5 ARID5B DDX17 SLBP IL13RA1 RBM3 ATP1B3 NECTIN2 TCF25 PIK3R1 ARL5A FAM177A1 CIB1 LRRFIP1 RPL34 STK17A S100A10 ABCA1 RPS25 INSIG1 RGS1 GUSB TSC22D3 TCERG1 KLF4 RNF130 GNAI3 HLA-DMA CAPZB EPC1 CDKN2D GPR183 LYZ TAMALIN SGK1 LAPTM4A C12orf57 SAMHD1 SRP72 NPC2 NME4 FOSB NCOR1 ADA2 P2RY6 MS4A6A MPST LAPTM5 NAPSA IDH2 SRSF7 EGR1 NDUFS8 KDM6B DELE1 ITGAX ATF4 SLC43A2 HPRT1 BCL2L13 ARL4C CPVL NICOL1 ACTB HLA-E SEPTIN7 EIF2AK4 NDUFA12 PLXDC2 ATXN10 ACER3 JOSD1 RPS29 GRB2 ATRX UBL5 TNRC6B SCNM1 ZNF207 PAK1 CTSH DOK2 CCDC88A YWHAH ERGIC3 SELENOK PLIN2 MGST2 RNMT C11orf58 NR4A3 IL1RN CYSTM1 SH3TC1 ID2 WASF2 TMEM147 TRAM1 CCT2 MEF2D HLA-C PRRC2C AP1S2 ZEB2 RPL30 AKR1A1 EIF3I RSRP1 FBL FCER1G ABRACL BIN1 FYB1 CISD2 HMGA1 IL32 OSTF1 CSNK1D RPS13 CNN2 RAB34 IL18 FCGR2B TAGLN2 ICAM1 UBC KRTCAP2 RPS27 AIP HGSNAT TMX4 BAK1 NKG7 UBE2N PPIA CCDC50 EIF4A2 MYD88 H1-4 FGR MACF1 COX6A1 ARPC5L MBNL1 ATP5PB PSMB4 PSAP TACSTD2 BHLHE40 DAPP1 TWF2 AIF1 BBLN ADAM15 COX7A2L SEC11C COX5A AKAP9 ARPC1B TALDO1 TMEM176B TIGAR MCUR1 LGALS3 PPP1CA MLF2 SERPINB9 AKIRIN1 RAC2 IER3 RPLP0 CLTA CTNNA1 PNRC2 NXT1 ADAM28 PRP4K CD52 DNAJC4 VIM MRPL54 IK RNF213 TRPM4 GAPDH CTSZ PTPRE TECR FIBP BAX CD7 IDS COMT RPS20 PHLDA2 NDUFA10 CD83 LDHA BRK1 RNASET2 PTTG1IP MT-ND3 PGLS MIDEAS SRSF11 BTG2 METTL26 ATP6V0B IFITM1 ABI3 PCBD1 HACD4 LEPROTL1 GABARAP PSMB6 AHCY UBXN4 CYRIA APPL1 UBE2D2 DNAJC15 GDI2 MRPL57 MT-CO1 KLF6 NR1H2 ATP5F1B CD300C TYMP VPS35 PARVB S100A8 SARAF NDRG2 SLC25A5 LILRB4 CAPZA2 RNPEP STK17B UBE2D3 JAK1 ETV3 EMP3 MIER1 RELT OS9 IGSF6 MSLN AP2S1 SPINT2 DDX24 C1orf162 H4C3 PPP1R2 CNPPD1 HLA-DRB5 CYRIB PICALM CFP MTCH1 ANP32A CXCR4 CFD TYROBP ATP5MC2 COX17 ACTR3 PAXX ZMIZ1 DBNL RPS27L HSPA9 LSP1 PFKFB3 C1QA CSF2RA NCF2 HDAC3 ANXA5 HLA-DMB SYF2 ARPC3 RPS3 ARHGAP31 SMCHD1 CD74 TMEM109 ACTG1 CALM3 PDIA3 SH3BGRL MFSD1 UQCRH CTNND1 CAPRIN1 WHAMM EVL TRA2B PFN1 CEBPB TNFSF10 IMPDH2 RPS24 NFE2L2 CHD1 NFKB1 GNLY RPS15A BTF3 C19orf53 HADHA LILRB2 DDOST HEXB GLA SLC25A33 SELENOS IL16 TBCA SLC8A1 GNA15 LACTB TUBB4B NDEL1 CNPY3 ACTR2 DUSP23 EIF3L RGCC GSN RGS19 ERP44 CLIC1 RPL13 ENG TLE5 NR4A1 SRGN PDE4B DSE PLAUR AXL CEP170 LGALS2 SLC25A37 ADISSP CD69 USP3 PNP SUMO3 EIF3K SOD1 JAML ZNF385A MNDA RACK1 SERPINB1 CFL1 CMTM3 EEF1D ALDOA MANBA WARS1 KMT2E RSF1 LYN NAP1L1 N4BP2L2 NDFIP1 PIK3IP1 ETHE1 SPCS3 SAMSN1 OXA1L PPIF RBM25 BCL2A1 TMEM14C PQBP1 CD4 TMSB10 DYNC1H1 RSRC2 NHP2 HLA-DPB1 FLII CDC42SE2 GABARAPL1 DNAJA1 MEF2C TNFAIP3 ATG101 EZR THEMIS2 CXCL16 RHOB IER2 DBI RAB4A CCDC12 CLEC4A CCDC85B CAT ARID4B HAUS4 DDAH2 BID MCL1 LAMTOR2 CD1A SEC11A IL22RA2 ANXA1

Column: 12859_2022_4817_MOESM3_ESM.xlsx-Wilcox_pDC-Unnamed_0; 12859_2022_4817_MOESM3_ESM.xlsx-T_pDC-Unnamed_0; 12859_2022_4817_MOESM3_ESM.xlsx-MAST_pDC-Unnamed_0; 12859_2022_4817_MOESM3_ESM.xlsx-LR_pDC-Unnamed_0; 12859_2022_4817_MOESM3_ESM.xlsx-ROC_pDC-Unnamed_0
Caption: of all true labels for each method and data set are shown in Fig. **3**  Additional file 3: Results of markers detection for HCA-Lung&PBMC dataset with sc2marker and other competing methods
Genes (780): UPP1 JCHAIN DRAP1 OAZ1 RPL19 LAMTOR5 HLA-DRA EEF1A1 CLIC1 HDAC2 AP3S1 SH2B3 PNPLA2 CYBB CNPY3 PLAUR RHOG RPLP0 UBXN1 LY6E MCL1 RPLP1 MT-CYB EIF4B PDPK1 BAZ2A ATP5PD S100A11 TSPO ROMO1 SLC2A3 ICAM3 SPI1 CHD1 RASSF5 RHOF HLA-B ATP5F1E RBM38 SYK CD68 JMJD1C SLC7A5 B2M RPL38 FXR1 ARGLU1 RAB5IF ZFP36L2 GZMB RBM17 RNF144B MYL12B ELF1 NDUFB10 SF1 RPL6 COX14 CD4 NDFIP1 SUMO3 ANXA11 SELENOH HLA-DMA RGCC AKAP9 LIMD2 MIDEAS DAZAP2 H1-4 NGLY1 PIM3 MAP3K8 LAP3 TTC3 AFF4 PPP1R16B EIF4G2 FTH1 UBE2J1 RPL36 TPP1 ANXA1 GAPDH AMD1 MT-ND1 NAPSA HSP90B1 PDIA3 FKBP8 HMGN1 NDUFB2 HSPA8 SERTAD2 SMG1 GABARAPL2 RBBP4 TUBA4A MSN SOX4 APLP2 CD7 ZNF791 RNF4 ALDOA RPL26 DDX5 MT-ND2 HNRNPDL CD69 NINJ1 ITM2B PRPF40A S100A4 NAPA NCBP2AS2 C12orf75 CAST DEF8 CHD9 SEC11A SELENOK CIRSR RPS24 SAT1 SFT2D2 CDC42 SELENOF HNRNPUL1 EIF4A2 HMGB1 HM13 NSA2 ACTG1 ARID5B RNF11 RAB11FIP1 GTF2B ANP32B WTAP ITGAE PTPRC OSBPL8 BCL2A1 DDX17 HNRNPA2B1 SEPTIN9 POLR2L HLA-DRB1 MED10 DDIT4 TNFRSF1B GNB2 PHB2 SH3KBP1 SF3B5 NKTR KCTD5 HCLS1 ATP6V0E1 SERPINB1 RACK1 PTPRS MTHFD2L UXT UQCR10 CORO1A RPL8 PAXX RGS2 SRSF10 UBB RBBP6 DNAJC1 LYZ LAMTOR1 ATP6V1F ARF1 SYNGR2 RPS5 PPM1K NHP2 PRKCSH MACROH2A1 P4HB LGALS3 PSME2 SNX3 SET MT-ND3 RNF213 RPL37A DYNC1H1 SPCS3 MAP2K3 CST3 RPL21 SRSF11 HERPUD1 HLA-DPA1 RNF114 KDELR1 SLC15A4 POLB CALM1 CANX OSTC IDS SMPD3 S100A10 PSMA7 TPI1 CHCHD2 SBDS CCDC50 ARLN MORF4L1 MAP1A PKM TOMM5 ASAH1 PPIF ARL4C CD99 IFITM1 CD52 PPP1CA PPP1R14B NFKBIA CCNL1 EEF2 CYTIP FCN1 MYL6 GRN TLE5 NDUFS5 CCL5 BRK1 TYMP SEC61G TMED4 CALR SARAF CD63 FTL TRABD CCNI PNN ENO1 UFC1 OFD1 ANXA5 GALNT2 ZFP36 ELOB CTSS ERP29 NIBAN3 ATP6V0C TSPAN13 HLA-DMB RPS3A LGMN HLA-A DNAJC4 INTS10 ANAPC11 FCHSD2 SCAF11 USP15 S100A9 RPS16 CUTA TUT4 CD3D NKG7 CDKN2D FERMT3 TP53I13 MLXIP VSIR ERGIC3 DNAJB1 SSNA1 NDUFB11 PSMB9 RPL13A SSH2 JUN TMEM219 SLBP HSPA1B PGK1 STK17B PABPC1 UNC119 RUNX2 PHB1 ATP5MJ ATP5MK POLR2B TOP1 GNLY MED13L VDAC2 FKBP2 COXFA4 LILRA4 RNF125 DUSP2 EID1 RPS21 GLIPR1 DAD1 CD44 COMT SLC25A5 MTPN DGKZ SKP1 GSTP1 SQSTM1 PTRHD1 TPT1 XPO4 H4C3 APH1A RPL15 HINT1 ATP5MG RPL27 UBE2B TRAF4 PCM1 CCDC88A ANP32A SH3BGRL3 B4GALT1 MAP1LC3B RNASET2 RPS8 TMED10 MT-ND5 NDUFB7 RNF149 SUB1 CNN2 SCNM1 EIF4A3 CD3E PLP2 RNF126 DPP7 RPS12 EMP3 RPL22 SUMO2 SH3BGRL GUK1 GNAI2 ARRB2 UBE2D3 PSAP ITM2C RPL10A LSM7 HSPE1 AIF1 IFNGR2 LSM4 RPS13 THEMIS2 PLAAT4 MZB1 PPIB RNF130 HMGA1 GRB2 DNAJB14 SERPINF1 LDLRAD4 TAPBP ARPC2 AKAP13 IER3 PRDX1 ATP5MC3 SPCS1 IKZF1 TUFM UBA52 GRSF1 TXN RPL9 SP3 DERL3 ANAPC16 CYC1 RTF1 CAMLG MDM4 PSMB6 COX6C TRMT112 UVRAG TMSB4X IRF7 ID2 RPL3 SCT KMT2E SCARB2 CSF2RB SLC25A36 ARID4A CXCR4 EIF1 GLRX FOS RPL4 SEMA7A PLAC8 HIF1A ATP5IF1 KDM5A EMC3 RPS6 PEBP1 LGALS1 N4BP2L1 RPS7 RPN2 CPT1A ACTB UQCRQ CYTH4 RIPOR1 SOD1 TBC1D10A XBP1 RASD1 TNFAIP3 LTB UBE2L3 C12orf57 GPSM3 ERH BAX ANKRD12 CD53 TOR3A DHRS7 RHOB NPC2 EZR PGAM1 NOP53 FBL MT-ND4 APEX1 EEF1B2 COTL1 EMC7 TRA2A RIOK3 RO60 VAMP8 ZNF22 TIMP1 ACTR3 ANKLE2 SERPINA1 CCDC69 DSTN NOL7 PRR13 CRIP1 EIF1B UBE2D2 FYTTD1 CHMP4B CTSC REX1BD SRSF3 IRF4 CYB561A3 GTF3A EMD PPDPF CIB1 FOSB VEGFB TKT BZW1 LDHA HNRNPF IL32 GYPC VIM ITGB2 HNRNPH1 NCF1 ITGB1 RPL5 UQCRFS1 HSPB1 JUNB SURF1 GNA15 MYH9 ARMH1 UBE2I COX6B1 RBPJ S100A8 PRKCB IL3RA CTSB SLC44A2 TALDO1 STK4 PSMB8 BHLHE40 OGT NUDT22 TNNI2 PPP1R15A SELL RC3H2 SPOCK2 ZYX ATP5F1A FUS PSMB1 SMCHD1 BCL11A KRTCAP2 CD48 PNISR MT2A CMTM6 TRA2B PPP1R18 CD164 ELF2 SERPINB9 PHACTR1 TMEM109 GSTK1 IFITM2 ASPH SRP14 CDKN1A LAPTM4A SSR4 PLCG2 AMFR RRBP1 SPINT2 SNRPA1 ATP6V1G1 NDUFA6 NARS1 HNRNPM YTHDF2 WDR1 EIF3F TNFSF13B RPL18A CAPZB ATP6V0B JTB RPS28 PTCRA TCEA1 RAC2 MRPL55 STK17A TM9SF2 TPM3 SLC25A6 SLC25A25 MBNL1 SEC61B ARHGDIB SRP9 BTG1 FHIP1A LUC7L3 SSR2 RALY UQCRB SND1 RBM39 CDC40 EPC1 A1BG CNOT8 FXYD5 RPS6KA4 HLA-E GPX4 ABRACL PTDSS1 CALM3 RPS23 GADD45B RPL7A RPSA ARHGAP4 MEF2C MAPKAPK2 PARK7 KIF5B PIK3IP1 RAB2A ETF1 AHNAK COX7C VASP CXXC5 TGFB1 CLDN11 FLNA FCGRT PIK3AP1 MED30 TGFBI PLD4 RPL23A NACA SERF2 C1QBP STAT3 ARPC3 RNF216 RPS20 BRD2 SELENOS HLA-C MGAT4A PPIA MAN2B1 SAP30BP MAD2L2 RBM25 DUSP1 RPS9 LST1 ANKRD11 CD2AP S100A6 CTSH IRF8 TPM2 EP300 RANBP1 ZMYM2 SLC25A37 CD74 RPS26 SMIM3 BTG3 TMBIM6 MLF2 LEPROTL1 ZC3H15 BTG2 UBXN4 LCP2 SUPT5H IRF1 TCF4 H1-2 SRRM2 RELB POMP SRGN C11orf58 SNX9 CLTC LAMTOR4 JUND CCDC12 ISCU HSP90AA1 REL SRSF7 CYBA PDCD6 APP SIVA1 TSC22D3 CUX1 DEDD2 SCAMP4 FYB1 YBX1 BCL7A SMDT1 TAGLN2 UGCG PNRC1 AHI1 RIC1 HLA-F HMGN2 SNRPC CSTB COX7A2L TRAPPC1 PDE4B PPHLN1 LCP1 COG3 GMFG RFTN1 KLF6 JAK1 GSN ATP5MC2 COX4I1 EIF2AK4 PTGES3 RPL35 LITAF NPM1 TMSB10 DDOST COMMD6 ALOX5AP RPS4X GABARAPL1 DCP1A HLA-DPB1 SFPQ PSMD7 CNBP RAP1B FNBP1 NUCB2 RPS2 ANXA2 BTAF1 EIF3L ABCG1 TNFRSF21 H2AZ2 HMGN3 UBC RPL23 RPS11 POLR1D ATG101 CFD PI4KA DEK ATP5ME G0S2 ARPC5L RNF145 TMEM41B SH3GLB1 HLA-DRB5 RPN1 EIF3G HNRNPA0 VPS36 HNRNPH3 TSPYL2 HSPA1A RPLP2 TXNIP ST6GALNAC4 TACC1 ZFP36L1 HCST RPL37 AP2M1
